Paper: PMC12879401
Gene lists read by software from the paper's tables and supplementary files (Rummagene). Names were converted to human gene symbols, whatever the organism studied; row order is not kept.

Column: 13567_2025_1707_MOESM1_ESM.docx-0-Gene
Genes (15): STING1, IL27, IL6, CXCL8, IFIT3, IL1B, SMAD6, MX1, CCR2, ISG15, GAPDH, CSF1R, PIK3IP1, ADORA3, IRF3
